Source: Rummagene, which extracts columns of genes from supplementary tables. Genes are given as human symbols even where the study used another organism, and not in the table's order.

Genes (15): PSEN1, RNASEH2A, APP, PSEN2, RNASEH2C, IFIH1, RNASEH2B, ADAR, LRRK2, PRKN, PINK1, ATM, SNCA, SAMHD1, TREX1
Column: v1.xml-Table_1-Genes

Paper: PMC9844216
